Paper: PMC12171002 (part 2 of 2)
Source: Rummagene, which extracts columns of genes from supplementary tables. Genes are given as human symbols even where the study used another organism, and not in the table's order.

Column: jcav16p2578s1.pdf-70-ABHD14
Genes (45): ACOT2, AKR7A3, ANXA6, ARL17A, CDPF1, CHST14, CNP, DPYSL2, GTF3C6, HS1BP3, JAK2, LRRC20, LTBP4, MAP3K1, MPP2, MTMR8, MTNAP1, NHS, NIPAL2, NUDT16, OGDHL, P4HA1, PCDHB6, PEX12, PFKFB3, PIP4P2, PLLP, PPP1R3A, PRXL2A, PSMC5, RAB30, RAB38, RASSF1, SCRN3, SHF, SNAP25, STOML1, TGFBR2, THAP7, XYLT2, YPEL2, ZDHHC8, ZNF492, ZNF595, ZNF662

Column: jcav16p2578s1.pdf-71-TRABD-
Genes (49): ABCD1, ABHD6, ALG12, ANKMY2, BASP1, C22orf39, CAT, CCPG1, CDK17, COX11, CPNE7, CTSC, DNAH1, EEA1, EPB41L5, FBXO43, FICD, GIT2, GSTT2, HEXB, HOXB4, IER5, LDAF1, MAPRE3, MLX, MRPS23, ORMDL3, PANX2, PDZK1, POLR3H, PON2, PROS1, PSMD11, RAD51D, RNASE1, RNF157, RNF43, SCPEP1, SIGLEC1, SIPA1, SLC25A2, SLC46A1, SPR, STARD9, TEDC2, TMX4, TTC34, TTF1, WDR41

Column: jcav16p2578s1.pdf-72-RBMX2
Genes (48): ABCC3, ACVR1B, AFMID, AMDHD2, ANKRD7, C17orf75, C3, CABYR, CAVIN3, CC2D1B, CGAS, CHMP6, CHST12, CUEDC1, DIP2C, DLG4, DUSP3, DYRK4, ELK3, ENDOV, ENOSF1, ERG, FAM81A, FLCN, GOLGA1, HPS4, KCND1, MECOM, METAP1, MRPL40, MSI2, NAT9, NBN, PARP10, PDCD6, PIGH, PLPP2, PRR5, PRXL2A, RASSF3, RIBC2, RXYLT1, SBK3, SGCB, SLC19A1, SMG9, STEAP3, TMEM17

Column: jcav16p2578s1.pdf-73-ATP1A3
Genes (45): ACSS3, AOC2, ARFRP1, B3GAT3, BECN1, BPTF, CDHR3, CSPG5, DHX40, DSC2, DTX3, DUS1L, EEPD1, ENKD1, FAM3C, FKBP11, FSD1L, FUOM, GNS, GRB14, GRN, GTF3C6, HOXA1, MINPP1, NFU1, PAK1, RECQL5, RNF144A, SCRN2, SLC20A1, SLC25A1, SLC9A1, SPATA2, SPATC1, STAT5B, SYNJ1, TBKBP1, TEX264, TRABD, TRMT2A, UPRT, ZFHX4, ZHX1, ZNF219, ZNF512B

Column: jcav16p2578s1.pdf-74-ZFP41
Genes (49): ACAP3, ADD2, BTBD6, C10orf88, C12orf75, CADM1, CHCHD1, CLTCL1, COX11, CTNS, CYSTM1, DGLUCY, DNAJC2, DOCK10, FAM13A, FSD1, GALM, GPR137, HEXD, IDUA, JPT1, KIF3C, LIMCH1, LONRF3, MIEN1, NRG4, OPALIN, PNPO, POC1B, PRDX5, PRKACB, PSD3, PTER, PYGB, RSPO4, SH3BGR, SPACA9, SV2A, TAF15, TIGD7, TNFAIP8, TOM1L1, TYSND1, UBR7, VPS25, WDR31, ZNF471, ZNF570, ZNF605

Column: jcav16p2578s1.pdf-75-LUC7L3
Genes (46): APLP1, BRCA1, C12orf43, C1orf216, C2CD2, CA13, CFAP44, CHIC2, CHPT1, ENGASE, EPB41L4A, EXTL3, FSD1L, GHDC, GJC1, GXYLT2, HEG1, IGFBP7, KLHL35, MAFG, MSH5, MTERF2, ORAI2, POLG2, PRR19, PTRH2, RAB5C, RAD51C, RASSF8, RNF166, RRAS2, SH2B2, SHISA8, SLC35B4, SRRD, TCTN2, TMUB2, TOMM40, TOP3B, TRAF7, TRIM37, TUBG1, VIM, VLDLR, WDR54, ZDHHC1

Column: jcav16p2578s1.pdf-76-TMEM11
Genes (47): ACVR1, ANTXR1, ARAP3, ARRDC1, BCAR1, CAPN15, DMPK, EIF2B1, FCGRT, GATD1, GEMIN6, GNG11, GPRC5C, HYAL2, IQSEC1, KLHL20, LGALS3, MANSC1, MINDY1, MOB3C, MOCS2, NEIL2, NICOL1, NMT1, NPAS1, PCED1A, PDK2, PPIL2, RGS19, RIPK4, RPP25, SEPTIN6, SGSH, SNX29, SPOP, SPRED1, SQOR, SUPT4H1, TIMP1, TKFC, TRMU, VMP1, ZFPM1, ZNF32, ZNF461, ZNF530, ZNF703

Column: jcav16p2578s1.pdf-77-RBMX2P
Genes (48): ATOSA, BICC1, BID, CACNB3, CASP8, CD63, CHIC1, CTSF, ERCC6L, ESS2, GBP2, GPR75, IAH1, KCTD2, MAP3K1, MED27, MPG, MTMR4, MXRA7, NDUFV2, NECAB3, NGLY1, NUDT4, OGFOD2, PALS2, PPP6R2, RAB35, SBF1, SCMH1, SH3GL1, SLC18B1, SLC4A2, SMIM10, SPAG9, SQSTM1, STX11, SYN1, SYNGR1, TACC1, TOP2A, TRIM5, USP18, WASHC3, ZC3HC1, ZNF276, ZNF316, ZNF83, ZNF830

Column: jcav16p2578s1.pdf-78-TRAPPC
Genes (47): AGMAT, AGPAT2, AGPAT3, AMZ2, BIN1, C3orf62, CDC6, CDK11A, CENPM, CEP128, CFAP68, CRYZ, DNM3, DTWD2, EAF2, EPB41L2, GOSR2, HEXIM2, HSPA1A, KLF10, LIN28A, MED24, MLKL, NEU1, NMD3, NRCAM, PBLD, PCNX2, PDE9A, POLR2L, PRRG1, PSMD12, PSMD3, RAC2, RARA, RNF126, SAMTOR, SNX8, TBC1D3, THAP3, TMEM43, TOX, TRPM2, UHMK1, UTP18, ZNF138, ZNF875

Column: jcav16p2578s1.pdf-79-HIGD1A
Genes (46): ABTB2, ADRM1, APPBP2, B3GAT3, BBS5, COPRS, CRYBB2, DESI1, DNAJC7, DOK1, DRAM1, FBXW5, HEATR6, HSPA4L, IFT56, KIF18B, LIX1L, LMF2, LRFN1, LRFN3, METTL1, NKIRAS1, NRSN2, NT5C, PAX9, PCNX4, PKNOX1, PMM1, PSMD12, RPL38, SFXN3, SMG8, SNX11, SOX12, SPIRE2, STK32C, SUMF2, TRIM52, TRIM68, USP51, VPS16, WDCP, WWTR1, YDJC, ZNF107, ZNF546

Column: jcav16p2578s1.pdf-80-TEPSIN
Genes (38): ALKBH8, ANAPC7, AP2B1, ARSA, B4GALNT2, CENPP, CFAP53, CTIF, DYNLT3, DYRK3, EFTUD2, GPC2, GRINA, INO80C, KSR1, L3MBTL3, LSM10, MRPL12, MRPS7, MSRB2, MYOF, PARVB, PIGB, PNPLA3, PSEN2, PURA, REEP2, RILPL2, RMDN3, RPP25L, SEC61A1, SECTM1, SGCE, SLC25A1, SORD, TOR2A, UBE2O, ZSWIM8

Column: jcav16p2578s1.pdf-81-SLC12A5
Genes (47): ADPRM, ATP5PD, C19orf33, C1orf56, C8orf58, C8orf76, CDK12, CDKL2, CLMN, EOGT, EXOG, FAAP24, IFNAR2, IMPACT, IQSEC2, LAGE3, MAN1B1, MAP3K1, MAP3K3, MRPL27, MYO1B, NCAPH2, NCK1, NFE2L1, OPN5, OSBP2, PEX26, PGGT1B, PLD3, PNMA8A, RAB3IL1, RBM19, SGPP1, SKA2, SLC25A1, TAF9B, TCTN1, TMEM59, TP53I3, TSPAN1, UBTF, UNKL, VMA21, WASHC4, WWC3, ZC3H10, ZNF91

Column: jcav16p2578s1.pdf-82-ATP6V0
Genes (50): ACTR3C, ALAD, BTN3A2, CCDC40, CDC27, DCAF7, DCP1B, DHX8, DSTYK, DYNLT3, FRMD8, GCFC2, GLMP, GREB1L, HELZ, HENMT1, HSP90AA1, IFT46, IPO13, JMJD6, LAMP2, LRIF1, MIER2, MRPL38, MT1X, NBR1, NDUFA1, OPALIN, PARVG, PDE7B, PHF20L1, PRELID1, SCLY, SEPTIN7, SLC22A4, SMN1, SRP68, TACO1, TBC1D1, TCIRG1, TERF2IP, TRDMT1, TUBB6, TWF2, UBE2Z, UCK1, UFL1, UROD, ZNF280C, ZNF780B

Column: jcav16p2578s1.pdf-83-BLOC1S
Genes (46): C19orf25, C19orf44, C1GALT1, CASP10, CASP7, CLRN3, CYBC1, DEPDC1, DRC9, EME1, FGF18, GAD1, GNPDA1, GNPDA2, GSTA4, GUCD1, HEXA, JMJD4, JRK, KPNB1, LAMC1, LSM12, MED15, MFSD1, MT1F, NEIL3, NLE1, NPLOC4, NSF, PEX11G, PODXL2, QPRT, SLC16A1, SLC23A2, SLC25A4, SLC35B1, SLC66A1, SPATS2, TERF1, TLCD5, TMX1, TSPAN4, TYMS, UFD1, ZNF652, ZNF70

Column: jcav16p2578s1.pdf-84-MIDEAS-
Genes (50): ACO1, ADGRL2, AK1, AP5S1, ARL16, ATP5PD, ATPAF2, BEX3, C11orf71, CCDC14, CCDC34, CENPX, CMTM8, DPM2, ELP6, ENTPD5, FAAP100, GNA13, GPS1, GSTO1, HDHD2, MIF4GD, MRPL17, NCBP2, NCKAP5, NOL11, NOL9, NUDT1, POP5, PSTK, PYGO1, RPTOR, SLC25A1, SLC61A1, SSNA1, TBX3, TCEAL1, THOC1, TLE3, TMEM92, TOLLIP, TRIM65, TRPC1, TUBD1, UBA6, UTP6, VAMP1, WAS, ZNF426, ZNF566

Column: jcav16p2578s1.pdf-85-TMCO1
Genes (45): ACAA2, ACACB, APPL2, ASB8, COG2, CTBP1, DEPDC7, EHD3, F2RL3, GALNT1, GGA3, HIGD2A, KANSL1, KRCC1, LAMB1, LIMS1, MPV17, MRGBP, NCALD, NDUFC1, NFS1, NINL, NPHP3, NT5DC1, NUP50, OGFOD3, PHLDB1, PINX1, PSAP, PSMC4, PWP1, RASA3, RNF138, RNF216, RUSC2, SEC31B, SNRPD3, SNX17, SUOX, TIPARP, TMEM17, VEZT, WFS1, ZFP28, ZFYVE16

Column: jcav16p2578s1.pdf-86-ACOT4
Genes (45): ABCD4, ACSS1, APRT, ATP7A, BAG3, C15orf40, C18orf32, CCDC15, CERS5, COQ2, CPE, DDX55, DIABLO, DNAJB4, FBXL20, FUT4, GINM1, GSTM2, HIBCH, IMPA1, KCTD7, KLHL14, LARP4, LPGAT1, LZTS3, MRPL41, MTHFS, NT5DC1, POLR2H, RCCD1, REX1BD, RMDN1, SFR1, SLC2A4, SLC30A4, SSTR2, TNIP2, TPGS1, TRMT11, VAV2, WDR82, ZBTB17, ZNF197, ZNF264, ZNF503

Column: jcav16p2578s1.pdf-87-STUB1
Genes (48): ABL1, ANAPC5, ARMC7, BRF1, COTL1, CRELD2, DFFB, DLGAP5, EID2B, EZH1, FEM1C, FNBP1L, GALNS, HSP90AA1, KIF7, LSG1, MIEF1, MRPL28, MTRES1, NAAA, NAPG, NBEAL1, NME1, NR3C1, NSD3, NUP85, OGFR, OPN5, PAXX, PIP4K2C, PPIA, SAMM50, SAXO6, SGTB, SIRT4, SLC39A1, SLC39A6, STK38L, TAP2, TRIQK, UBE2H, USF1, VPS4B, WDFY1, WDTC1, YBEY, ZBTB45, ZMYM6

Column: jcav16p2578s1.pdf-88-DCAF4
Genes (48): AKR1A1, ASL, ATIC, CARM1, CCDC14, CPT1A, CSNK2B, CUL7, FARSB, FCHO1, FKBP5, GALNT7, GOLGA2, HNRNPU, KCMF1, KCNIP3, LARP1B, LRRC49, MAN2A2, MAPK14, MAST3, MEF2A, MMUT, MRPL48, MRTFB, NEK2, NOP9, NOSIP, OSTF1, PCNT, PLA2G12A, PNPLA6, PTPRK, REXO2, RITA1, RPS5, SHTN1, SMIM13, SNX25, TPMT, TRAK1, ZNF432, ZNF468, ZNF487, ZNF766, ZNF770, ZNRF3, ZRANB3

Column: jcav16p2578s1.pdf-89-ARL3
Genes (48): ACTN4, ACTR3, ADAM10, ANKLE2, ARL6IP1, BAG5, C10orf95, CHST15, COPS7A, DEGS1, EPN1, ERI2, GOT1, GPANK1, GTPBP1, GXYLT1, HMGB3, KRABD5, MAD2L1, MED25, MRPL14, MYH10, NCOA4, NFKBIL1, OFD1, OXR1, PHF11, PPP1R3A, PTGES3, PTGFRN, QTRT1, RANBP9, SCD, SEMA4C, SGMS2, SIRT5, SLC35F5, SMCHD1, SNX18, SRD5A1, TJP1, TMCO4, UBA2, UBAP1, USP33, USP4, WSB2, ZNF436

Column: jcav16p2578s1.pdf-90-ARID2
Genes (45): ABCF1, ACTN1, AK3, ARK2N, ARPC2, ARSK, C6orf62, CARMIL1, CNOT9, CRY1, CSNK1E, DNAI4, EXOC4, FBLIM1, GSTP1, HIVEP1, HLCS, KATNIP, KAZN, KIF22, MAP4K5, MED20, MRPL48, NPDC1, OARD1, PABIR2, PDCD2L, PRR12, PRR14L, PTPN18, RCOR1, ROGDI, RPL28, RPS11, SIMC1, SKIC2, SNRPC, SPOPL, TBC1D1, TES, TMSB4X, UBE2J1, ZBTB42, ZNF283, ZNF618

Column: jcav16p2578s1.pdf-91-TTC3
Genes (46): ANAPC1, ARRDC2, BYSL, CAPN2, CCNA2, CITED2, COBLL1, CRIM1, CTSH, EEF1E1, ELF4, ERV3-1, FLII, FOXP4, GCDH, GIPC1, GOLGA2, GOLPH3, LDLR, LEMD2, LHX6, LIN54, LRRK1, LSM2, MRS2, NCS1, NIBAN2, NT5E, OPN3, OSER1, PPFIA3, PRP4K, PSPC1, RANBP6, SLC25A2, SLC38A1, SLC4A7, STRAP, TAGLN2, TBC1D2, WDR25, XRCC5, YWHAH, ZCCHC2, ZFAND3, ZNF544

Column: jcav16p2578s1.pdf-92-AGAP1
Genes (51): ACTR3B, B3GNT7, BDH1, BRME1, DAG1, DCDC2, DEPDC5, DERL3, DLG3, ENAH, FBXO41, FBXO46, FBXW11, FBXW9, GAB1, GCAT, GNL1, HMGN4, HSPBP1, KDM1B, LAPTM4A, LRRC8B, LSM14A, MAP3K1, MEMO1, MRPL57, NBL1, PAX6, PBX2, PEX6, PHF21B, PLXNA3, PUS7L, RFX3, RPL10A, RPL13A, SEPTIN7, SEPTIN8, SLC35E1, SPART, TBC1D7, TBCC, TINAGL1, TRAF4, UTP14C, WWC1, WWOX, ZBTB33, ZNF554, ZNF765, ZYX

Column: jcav16p2578s1.pdf-93-PRKCI
Genes (52): ALKBH7, ANKRD1, BAG6, BICRA, C1QL1, C6orf89, CARS2, CDYL, CEP20, DBT, DLX6, EEF1E1, EIF3D, EXT1, FADS2, FBXO7, FCSK, FKBP4, FOXO3, G2E3, GNAZ, KLC4, LRATD2, METRNL, MPST, MRPL44, PASK, PCDHB1, PHLDB2, PIK3AP1, PWWP2B, SCD5, SEPTIN2, SFT2D2, SGPL1, SLC44A3, SOS2, SPRY1, TCF7, TPM4, TRIM38, TRIM47, TRIM8, UBE4B, USP49, WDFY2, YAF2, ZDHHC7, ZNF318, ZNF451, ZNF613, ZSCAN2

Column: jcav16p2578s1.pdf-94-TSNARE
Genes (46): AKAP12, BEND6, CC2D1A, CDK19, CDR2, CLCN2, CTAGE1, CYB5A, ETHE1, FBXO44, FRAT1, FZD6, GNAI1, GYG2, HPGD, ITGAV, JADE3, KLHDC3, LTBP3, MTCH1, NAT14, NBPF3, NUDT19, OTUD6B, PAPOLB, PHKA2, PKP4, PLAGL2, PLS1, POMP, RAB27A, RPS18, SETDB2, SLC25A3, SLC39A7, SORBS3, SPIN1, SPRYD7, SYT14, TENT4B, TMEM18, VARS1, WDR46, ZBTB8B, ZNF579, ZNF813

Column: jcav16p2578s1.pdf-95-TRMT12
Genes (46): ANXA11, ATF6B, BCL7A, BMP1, CAB39, CD82, DIAPH1, EIF2AK3, FOXO6, HERC3, HLA-E, IGF2BP2, INKA2, KCTD20, LIPE, LITAF, LPP, LRP5, MCU, MTMR6, MYO9A, OSBPL6, PABPC4, PKN3, PLA2G12A, POLD1, PPARD, PRKCD, PRMT1, RNF115, RPL13A, RXRB, SAMD4A, SAP30, SLC43A1, SMURF2, SPECC1, SPEG, THAP10, TNFAIP8, TP53BP2, VAV1, VPS52, ZNF584, ZNF627, ZNF761

Column: jcav16p2578s1.pdf-96-KCTD9P
Genes (44): ATP11A, BARD1, C9orf72, CDKN2D, CEBPG, CILK1, CLDND2, CTBP2, DHX16, EFCAB5, EPRS1, FCHO2, FHL2, HIPK3, INTS6, JARID2, KIF13A, KIF27, LMBRD1, LMO4, MATK, MCUR1, MRPS31, MTRF1, MYD88, NFYA, P2RY2, PIWIL4, PRCD, RBM7, RGL2, RHPN2, RNF24, RPS10, SEC24D, SYT13, TAPBP, THADA, TRIM45, TTC39A, USP12, ZBED6, ZMYM5, ZNF845

Column: jcav16p2578s1.pdf-97-CEACAM
Genes (46): AGFG1, ALG11, ALG5, BLTP3A, C18orf54, CA5B, CAVIN4, CCDC80, CDC5L, CHD7, CLIC1, DNM2, DOCK7, FAAH, FBXO25, FBXO27, GTF2F2, GYS1, HACD2, ITPKC, LEMD3, LRRC8E, MMP14, MROH1, MRPS10, MYBPC2, PITX1, PLP2, POLR1H, PTPRF, SEC14L2, SERAC1, SIPA1L1, SIX4, SLC25A1, SPRY4, SPTLC2, SRPK1, STXBP5, SYT17, THOC5, TMEM18, TMX1, TSPAN1, ZNF311, ZNF738

Column: jcav16p2578s1.pdf-98-PRR14
Genes (51): AMPD3, ANKRD1, BAG1, BCL2L11, C6orf136, CAMKMT, CD55, CHMP2B, CIART, CXXC5, DDX47, DIP2A, DSTN, EIF3C, GLCE, GMDS, GPHN, GSTM3, ITGB8, KLHL5, LETM2, LIPG, MED4, N4BP2L2, NEK3, NTN1, PANK1, PDXDC1, PTPRU, PWWP2B, RBM47, RFC3, RPL21, SH3BP4, SHANK2, SMAGP, STMN3, SYNGAP1, TCEAL8, TESMIN, TEX30, TGDS, THAP9, THSD4, UGCG, USP2, USPL1, VPS36, WDR90, ZNF48, ZNF524

Column: jcav16p2578s1.pdf-99-IQCK
Genes (48): AKNA, BCL2L12, CAPN1, CCDC9, DCAF11, DEK, DRC11, EBPL, ESYT2, F12, FNDC3A, H2AC25, HABP4, IFFO2, INAFM1, INPP5J, ISOC2, KLF13, KLHL24, LARP1B, LGALS8, LIG4, MCAM, MMP7, MPND, MRPS24, MTHFD2, MYO18A, MZF1, NRL, OPALIN, PIBF1, PICK1, PLAGL1, PRKX, PSTPIP2, RNF5, SPRY2, STPG1, STX5, TMCC3, USP53, WEE1, YIPF3, ZNF581, ZNF823, ZNF836, ZNF844

Column: jcav16p2578s1.pdf-100-FIZ1
Genes (49): ACSL3, ADAM19, ANKRD1, ANKS6, ARID5A, BMPR1A, CCDC18, CLN5, COL9A2, CORO2A, DCTPP1, ELF1, FUZ, H4C3, KHK, KLLN, LAYN, MED21, MICU2, MRPL2, MYLK4, MYO1E, NFE2L3, NFKB2, NHLRC3, NIPAL3, NKD1, NUFIP1, PHEX, PROC, RAB6A, RBM26, RSPH3, S100A3, SACS, SCAND3, SHISA9, STAP2, STK11IP, SUGT1, TPT1, TSPAN5, TTC7A, UPK2, WNK2, ZMYM2, ZNF385B, ZNF460, ZSWIM9

Column: jcav16p2578s1.pdf-101-SIX2
Genes (49): ABCC4, AFAP1, ANO8, BRCA2, DLG1, EGLN3, EYA3, GPSM2, GPT2, ICA1L, INTS13, IRAK4, LATS2, LCA5, MAMSTR, METRN, MTCL2, MTMR12, MYH9, NAA16, NOP53, PHLPP1, PLCB1, PLXNB1, PNPLA4, POLH, PRMT2IP, RBMS2, REV3L, RIGI, RPL13A, SLC37A1, SMTN, SOX18, STK3, TBC1D4, TENM3, TIAM2, TLE1, TMC7, TP53, TRPM4, TST, UGDH, UPK3B, WHR1, ZBTB22, ZNF69, ZSCAN1

Column: jcav16p2578s1.pdf-102-MINAR1
Genes (46): ABAT, AIFM3, APOL1, ATXN1, BICRAL, BTBD3, CDKAL1, COG3, CUL3, EMP2, FLOT1, HACD1, HLA-C, HYI, IDH2, ILRUN, ING1, ITGB5, KIFC1, LRRC61, MDC1, MEGF6, MESP1, MINDY2, NFIX, NR2F6, NUDT3, NUP58, OBI1, PDXK, PRDX2, PTPN6, RAI14, RFXANK, RHBDD1, SLC1A4, SPATA1, SRF, STING1, TBC1D2, TMBIM1, TPCN1, UBR2, WBP4, YIPF2, ZNF649

Column: jcav16p2578s1.pdf-103-HECTD1
Genes (48): ABHD11, ADCY10, AKAP11, ARSI, BCAR3, CAMK1D, CCNE1, CERS4, CLIP2, CPAP, CSRP1, EBF4, EGFR, EPAS1, ERCC5, FBXL3, GPC1, HOXB5, HRH1, IFT88, IL17RB, KBTBD6, LGALS3, LRCH1, LTBP1, MAL, MCF2L, MFF, MTHFD2, NCOA3, OTUD3, PNKD, POU5F1, RAB4A, RNF6, S1PR2, SLC25A2, SLC29A2, SMIM14, SNN, STK24, STK38, TACC2, TAP1, UCHL3, ZNF185, ZNF331, ZNF556

Column: jcav16p2578s1.pdf-104-KRT18P1
Genes (51): ABLIM1, ANKRD2, AP1S3, APOLD1, ATP2B4, BMPR1A, CDK8, CRYL1, CSPG4, DHRS1, DLX5, DMC1, DNAJC3, DNASE2, DOCK5, EDNRA, EML2, GATA5, HECA, HMGB1, HSD3B7, IFNLR1, LAMA5, LRCH2, MAP9, MST1, MYH14, MZT1, NACC2, NEDD9, NEK9, NFKBID, NKX1-2, NOTCH3, PAN3, PBX4, PDS5B, PLXNA2, PM20D2, POLR1D, PORCN, PRKCH, RDH13, RHBDD2, RNF8, SAP18, SERINC2, SGMS1, TBC1D1, TBC1D2, TNK1

Column: jcav16p2578s1.pdf-105-LRRC8D
Genes (43): ATP7B, BMPR1A, CD2AP, CDR2L, CEMIP2, COL9A3, CYP1A1, DDX39B, DGKH, DIS3, ENDOD1, ERMP1, FARP1, GALNT1, GRB7, HEY2, HPDL, IRF3, LYN, MAT1A, MEST, MIPEP, MYCBP2, MYCL, MYLK3, OPLAH, OSR2, P4HTM, PARP4, PDLIM7, PELI2, PMEL, PXK, RAB3D, RBMS3, SIM1, TDRD3, THOC3, VEGFA, VPREB3, WHRN, ZNF778, ZNF93

Column: jcav16p2578s1.pdf-106-P2RY6
Genes (46): ADHFE1, ALPK3, ARRDC1, ASAP3, CALD1, CCSER1, CD9, CLDN1, CMTM4, CPAMD8, EPB41L4A, ESD, FAABTP, FAM20C, FBN1, GLIS2, GTF2F2, IL22RA1, IL3RA, JDP2, KBTBD7, KSR2, LRRC56, MIEF2, MORN3, MUC3A, PIK3IP1, PRSS36, RAB6C, RB1, RCBTB2, RHOV, S100A2, SEMA3F, SKA3, SLC10A5, SLC22A5, SLC43A2, SORL1, SORT1, SPNS2, TLCD4, TM9SF2, TMEM25, TOP6BL, XPO4

Column: jcav16p2578s1.pdf-107-TNFRSF
Genes (48): AJAP1, ANKS1A, APLF, ARK2C, AVPI1, BIVM, CCDC15, COG6, COL5A1, DACT2, DCAF12, DMRT2, DOP1B, EFNB1, FHDC1, GDA, GLG1, GPR180, HEY1, HMGA2, HOMER2, IL12RB2, IPO5, KLHL31, KPNA3, KRT18, LEPR, LHFPL6, LONRF1, MFGE8, MICAL2, MITF, MTIF3, MTURN, NDFIP2, PDE4DIP, PITPNM1, POR, PPM1J, RAB6D, RHOD, SLC20A2, SLC7A5, SSH3, TMC6, TSPAN1, YPEL1, ZDHHC8

Column: jcav16p2578s1.pdf-108-RNF208
Genes (49): ACBD7, ANXA3, ARID3A, AUTS2, CASZ1, CELSR3, CENPV, CKAP2, CYP2S1, DDN, ELFN2, EXOSC8, FAIM, FAT1, FGFR3, FUCA1, GARRE1, GAS6, GSTO2, HDAC9, IER5L, IFIT5, KDM6A, LYPD3, MAGIX, MBNL2, MICB, MXRA5, NELL2, NT5DC2, RAP2A, RDH10, REP15, RIPPLY3, SDC4, SIX1, SLC17A5, SMIM24, SOX8, STAR, TEAD2, TGFA, TMTC4, UBL3, UFM1, VASH2, WNT5A, ZNF117, ZNF525

Column: jcav16p2578s1.pdf-109-ULK2
Genes (43): ARID1B, BCAM, BEX2, BORA, CADM4, CD74, CHST6, CTXN1, DAPP1, DEPTOR, DUSP9, FGFBP1, GALNT1, GCH1, GFOD1, GTF3A, HAPLN3, HMGA1, KCNIP1, KLC3, KLK14, LARGE2, MCTP2, MPZL3, MYT1, PCSK9, PDK3, PTCH1, RAB20, RELB, RNF122, RNF144A, SH3BGR, SH3YL1, SHISA2, SUCLA2, TBX19, TSPAN2, TTC39B, VWA7, ZC3H13, ZDHHC2, ZNF585B

Column: jcav16p2578s1.pdf-110-HSPA2
Genes (44): ACTRT3, AP1M2, APOL6, CCN5, CDA, CRABP2, EFNB2, ELL2, EPHB3, ERFE, GAL, GALNT6, GGT5, GJB3, GPR176, HES4, HOXC9, IQCN, KLF12, LDB3, LRRC1, MBP, MEOX1, PARD3B, PLK2, PPP2R3A, PTK7, REM1, RNF207, S100A1, SCHIP1, SERTM1, SLC6A8, SPON1, SPTBN2, SRSF12, TMEM52, TMSB15A, TPP2, UGGT2, USP43, VWA8, WNT7A, ZDHHC2

Column: jcav16p2578s1.pdf-111-RASAL1
Genes (43): ALPL, ARID5B, CCDC12, CCL26, CERCAM, DOCK9, DTX4, DUSP8, EBI3, EYA1, FERMT1, FILIP1L, FSCN2, FZD3, HES6, ITPR3, KCNH2, KCNK1, LIMK2, LIMS2, MAFF, MAPRE2, MMP15, MPZL2, MREG, MYADM, NAV2, P3H2, PDE1C, PRRT2, PRSS23, RAB32, RFXAP, RYR2, SEMA7A, SLC4A11, SLC4A3, SUCLA2, SVIP, TENT5B, TUT7, VWA1, ZSWIM4

Column: jcav16p2578s1.pdf-112-NXNL2
Genes (49): AKR1E2, ALS2CL, BCL2L15, BMAL2, CELSR2, CLDN3, CYFIP2, FBLN2, FBLN5, FOXI3, GPR39, HDAC5, IGDCC4, IL17D, INA, INSR, KLF5, KLK1, LBP, LRRC34, MDGA1, MOB3B, MPP7, MSI1, NFKBIE, NXPH4, OCLN, OPHN1, OR2A7, PACSIN1, PATJ, PCDH1, PCK2, PHLDA3, PNMA3, PTGER2, RTKN2, SLC6A15, SLC7A1, SLC9A2, SP6, ST8SIA1, SUCLA2, SYTL1, TENM1, TESK2, TNS1, WFDC2, ZSCAN5A

Column: jcav16p2578s1.pdf-113-FHIP1A
Genes (47): ACKR2, AK7, ANKRD1, C1orf116, C1orf198, CDKN2B, CHCHD7, CRABP1, CSF1, DES, DMKN, DOK5, EMX2, EPS8L2, FRY, HOOK2, HOXC10, IL17RE, IL18R1, JPH1, LLGL2, LPAR2, LRRC32, MBOAT1, MSR1, MYL2, MYO5B, MYO6, N4BP3, NYNRIN, OBSL1, PCP4L1, PRSS16, QSOX1, RIPK4, ROBO1, SDCBP2, SIM2, SMAD9, SYT12, TBC1D3, TBC1D8, TEAD3, TGFB2, TMEM51, TTC9, VASN

Column: jcav16p2578s1.pdf-114-ST6GAL
Genes (48): ALDH1L2, APOE, ARTN, BBC3, BEX4, CCDC3, CGN, CHMP4C, CILP2, DDR1, DIAPH3, DRC10, FBXO2, FGD3, FREM1, GPR20, GRTP1, HCAR1, HES2, ICAM5, ID4, IL6, JPH2, LNX2, LOXL3, MAP7, MUC20, MYO1D, NANOS1, NLRP4, NME3, NMU, NUDT15, NUDT16, PDLIM2, PMEPA1, PODXL, PRR36, RND3, SLC9A3, SLITRK5, SULT1A2, SYNGR3, TMEM11, TRIL, WNT7B, XDH, ZNF711

Column: jcav16p2578s1.pdf-115-SBK2
Genes (50): ACTL8, ADA, ADGRF1, BICDL1, C21orf91, CACNG6, CHPF, CLDN10, CLIC3, COL7A1, DTNA, ENTPD2, EPSTI1, ERBB4, ERICH5, ESPN, FAABTP, FABP5, GBP5, GLS2, HPSE, IL1R1, IRS1, JUP, KCNK6, KRT80, L1CAM, LACC1, LBH, LRRC41, LURAP1, MDFIC, MUC1, MYEF2, MYEOV, NEXN, NOTUM, RCN3, RINL, SCARA3, SFRP1, SH2D3A, SLC44A2, SOX9, SUSD2, SUSD3, THEMIS2, WNT6, ZNF853, ZP3

Column: jcav16p2578s1.pdf-116-DNAJC1
Genes (45): ADGRG1, ASNS, ATP8B1, BMF, C1orf115, C2orf15, CAPS, CILP, CKMT1B, DNAAF3, ELF3, EMB, FGF1, HOXC4, HOXC8, IFITM1, IL17RD, IL32, ITGB4, KRT86, LMTK3, MYCN, MYO3B, NEURL1, NPR3, PRKCG, PRRG4, PRSS21, PTK2B, RBP1, RBP7, RIMS4, S100A9, SCNN1A, SLC22A3, SLC27A3, SLC35F3, SMOC2, SPDEF, SSC5D, STAR, TIMP3, TUNAR, UNC5B, ZNF165

Column: jcav16p2578s1.pdf-117-MFSD6
Genes (44): ABCG4, ACTA2, ARMCX2, CACNA2D1, CCNA1, COL4A4, CREG2, DHDH, DNAJC6, DSP, F3, FOXL2, FUT1, GCNT4, GLB1L2, GRHL1, HOXB9, HRK, IL2RG, INAVA, KCNQ3, KRT23, KRT8, LMO7, LRRN2, MLXIPL, MYO5C, NPTX2, NTF4, PDE3A, POU2F3, PRRG2, RND2, S100A4, SAMD12, SELENOH, SEMA4A, SIGLEC1, SLC7A8, SLC8A1, SPSB4, SYT5, THRB, XKR8

Column: jcav16p2578s1.pdf-118-COL8A1
Genes (49): AMN, AMZ1, ASIC2, ATP10A, CLDN9, COL8A2, CRYBG1, CRYBG2, DSEL, ELMO3, ELOVL3, EMILIN2, EVPL, EXPH5, FAAH2, FOLR1, FOXA1, GPR143, GPR15LG, HMX2, HPD, IGFBP2, IGSF9, IL11, IL36R, IRS2, KIF1A, LAMA3, MDFI, MX2, MYB, NOS3, NOXO1, PITPNM3, PLAG1, PNCK, RASIP1, RGCC, RGL3, RNF152, SGMS1, SPMIP5, STC2, TACR1, TENM2, TNF, TSPAN1, UPK1B, ZDHHC2

Column: jcav16p2578s1.pdf-119-EFHD1
Genes (45): ADAP1, ANKRD2, ANXA9, BLNK, C8orf34, CARD14, CFTR, CPA4, DEPP1, FOXS1, FSTL1, GNGT2, GPR87, GPRIN2, HR, IGFBP3, IL1R2, ITGB6, KLK10, KLK7, LRG1, LYPD6B, MGAT3, MROH2A, MST1R, NPFFR1, NPR1, PDE5A, PGAP4, PID1, PNPLA5, PRR15, RASSF9, RD3, SACK1H, SAMD11, SEMA3B, SGIP1, SLC12A8, SMIM5, TJP3, TMEM47, TMTC2, TTC22, ZNF439

Column: jcav16p2578s1.pdf-120-TMC4
Genes (51): ANO9, BARX1, CHSY3, CNGB1, COL1A2, CRACDL, CXCL16, DLX3, EDNRB, EGFL6, EHD2, EHF, EPHB1, ERP27, ESRP2, FBN3, FLNC, FNDC1, GJB1, GJB6, GPRC5A, HID1, INHBB, KCNK15, KLRG2, KRT81, LAMB3, LAMC2, LSR, MAPK15, MSLN, MTARC2, NLGN4X, NPPB, NR3C2, NUP210L, OVOL2, PAK6, PALM3, PDZRN3, PRDM5, PROM1, RNF180, SIGIRR, STK26, SUN3, SYBU, SYK, TMEM17, TRIM17, ZBED2

Column: jcav16p2578s1.pdf-121-GPX7
Genes (46): CALHM2, CAND2, CD164L2, CLDN7, CNKSR1, CNN1, COBL, COL4A3, CRB3, CRYAB, DOK7, EMC10, EPCAM, ERBB3, FUT2, FUT3, GLDC, IGFL1, INHBE, IQANK1, KLHL30, KLK5, KRT13, KRT5, LAD1, LCK, LMOD1, LTB, NCF2, NECTIN4, NYAP2, PPL, PTAFR, PTGER4, PTGS1, RASD2, RNF39, SBK1, SEC14L4, SLC6A12, SORCS2, SPINT1, SYT7, UNC13D, XG, ZNF469

Column: jcav16p2578s1.pdf-122-MTARC1
Genes (47): ACP7, ADGRG5, ALOX12, B3GNT3, BSPRY, C6orf132, CALB1, CAPN13, CDCP1, CDH3, CDS1, CLDN22, CLIC5, CNTNAP1, CST6, EPN3, EYA2, FGF9, FXYD3, GRAMD2A, HSH2D, IRF6, KLK6, KRT6A, LCP1, LOXL1, LRRN1, LXN, MAL2, MUC16, NID2, NLRP7, NTNG1, PKP3, PLA2G3, PLD5, PROM2, PTN, SLC6A9, SYNE4, TAGLN, TC2N, TMEM18, TNNC1, VEGFC, VGLL1, VIL1

Column: jcav16p2578s1.pdf-123-SPINT2
Genes (48): ATP2C2, BICDL2, C1orf210, CBLC, CDH1, CLDN4, CLRN3, DMD, EPHA1, EPPK1, EPS8L1, ESRP1, FAT3, FBN2, FLRT2, FRAS1, GALNT3, GRHL2, HEPHL1, HS6ST2, IGFBP5, KDF1, KRT17, KRT19, KRT7, MACC1, MBNL3, MISP, MUC4, MYL9, NRXN3, OVOL1, PCDH7, PRSS22, PRSS8, RAB25, S100A14, SCEL, SFN, SFTA2, SMIM22, ST14, STXBP6, TNS4, TRHDE, TRIM29, TRPS1, VTCN1

Column: jcav16p2578s1.pdf-124-Up-regulated_overlapped_gene
Genes (54): ACSS1, AGPAT3, AKR1C2, AR, C3, CA13, CACHD1, CAMK2N1, CCPG1, CDHR1, CFAP20DC, COL12A1, COL14A1, DPP4, EEF1A2, FAM81A, FOXF2, GALNT14, GPR27, GRIN2B, HMX1, HOXB13, HSPA12A, HTRA1, KCNH3, KIF26B, KITLG, LAMC3, LDAF1, LMX1B, MAMLD1, MAPT, MLKL, MMP1, NPTX1, OSGIN1, PLPP2, PLPP3, PRDM16, PRKCB, RNF144A, RTN4RL2, RUNX3, SDK2, SFXN3, SH3RF3, SLC1A1, STK32B, TBXAS1, TDO2, TESC, TFCP2L1, TNFSF14, ZNF804A

Column: jcav16p2578s1.pdf-124-Down-regulated_overlapped_gene
Genes (53): ACTL8, ADAMTS1, ANKRD24, ASNS, ATXN1, C2orf15, CRIM1, CRYAB, CTTNBP2NL, DLG3, DMD, EBI3, EDNRA, EDNRB, EEF1AKMT1, ERBB4, ERP27, ERVMER34-1, ESPN, FAT3, FBLIM1, FZD3, LCP1, LRCH2, MISP, MYLK3, MYLK4, NECTIN4, NRXN3, NTF4, PDZRN3, PRSS8, RINL, RNF152, S100A1, SBK1, SCAND3, SERTAD4, SLC44A2, SNN, SORT1, SSC5D, STARD13, STC2, THSD4, TMEM169, TMSB15A, TNS1, TRIM38, TSPAN2, UGCG, WDR25, ZBTB8B

Column: jcav16p2578s1.pdf-125-SYNE3
Genes (54): A4GALT, ADORA1, ANTXR1, ARHGAP31, C6orf141, CA12, CHRD, CLDN11, CLMN, COL16A1, CSPG5, DAPK2, DNAAF11, EGR1, FRMD8, GALNT16, GBX2, GDPD5, GMPR, IL6R, ITGA6, ITPR1, JUN, KIF5C, KIF7, KLF2, LGI2, MCC, MCOLN2, MCOLN3, MRAP2, MSRA, NEK10, NIPAL2, NPAS1, OGFRL1, PHLDA2, PLAAT3, PLD1, PMP22, PPP1R16B, RASSF2, RIPK2, SLC30A3, STAT1, TIMP1, TMEM64, TMEM98, TMX4, TNFRSF8, TRABD2A, TRNP1, TTLL7, ZNF703

Column: jcav16p2578s1.pdf-125-BAGE2
Genes (52): ADAM19, ADGRF1, ADGRG1, ADPRHL1, ANXA3, APLF, ARID3A, BMF, CACNG6, CALD1, CASZ1, CBLC, COBLL1, CPA4, CSF1, CYB5A, EGLN3, EPAS1, EXPH5, F3, FBLN2, FBXO27, FNBP1L, FOLR1, FRAS1, FUT1, GCNT4, HOXB5, IGFBP5, INHBE, JUP, LRG1, MGAT3, NLGN4X, PAX6, PTGER2, PTPRK, RCBTB2, RIGI, RND3, RNF144B, SAP30, SERTM1, SH3BGRL2, SIX1, SLC6A15, SYBU, TAGLN, TBC1D8B, TGFA, TMTC2, TSPAN12

Column: jcav16p2578s1.pdf-126-NR2F2
Genes (42): ABTB2, AKR1C3, CABYR, CASP10, CCDC148, CDO1, CNRIP1, DLK2, DYNLT3, EDA, EEPD1, FUT4, FXYD6, GAB3, HSPA4L, KAT2B, KCNC4, MAN1C1, MAP3K7CL, MCIDAS, MEGF11, MMP10, MORC4, MTSS1, MYO7A, NDRG2, OSGIN2, PDE6A, PLEKHA7, PRKCA, REEP2, RHBDL3, RNF157, SEMA3G, SEPTIN4, SERINC5, SLC19A3, SPATA20, STEAP3, TMEM144, YPEL2, ZCCHC12

Column: jcav16p2578s1.pdf-126-ST8SIA1
Genes (55): ACTA2, ADAMTS5, ANKRD1, APOE, APOL1, APOL6, BEX4, CCDC80, DNAJC15, DSEL, DTNA, ELF3, EPM2AIP1, FADS2, FBN2, FLRT2, FOXL2NB, HOXB9, IFITM1, IL32, INA, JPH1, JPH2, LMO4, MAP1LC3A, MBP, MDGA1, MPZL2, MSR1, MYO3B, NEDD9, NELL2, NID2, P2RY2, PDE3A, PLAG1, PNMA3, PRICKLE1, PRKCH, PRTFDC1, RBM47, RNF180, SCHIP1, SH3BP4, SLC7A8, SUN3, TAP1, TENM1, TENM3, TGFB2, THRB, TMCC3, TRPS1, ZDHHC2, ZNF439

Column: jcav16p2578s1.pdf-127-TMEM47
Genes (34): CCSER1, CDC50B, CEMIP2, CNN1, CNTNAP2, COL1A2, CRABP1, CRABP2, DLX5, DLX6, EFNB2, FILIP1L, FLNC, FOXL2, FREM1, FRY, GBP5, HDAC9, LACC1, LAYN, MAT1A, MBNL3, MDFI, MEST, NAALAD2, NTNG1, RASSF9, SHROOM3, SOX9, TIMP3, TRHDE, USP53, ZNF432, ZNF738

Column: jcav16p2578s1.pdf-174-Overlap_gene
Genes (16): ACTA2, APOE, COL1A2, CSF1, EGR1, FBLN2, JUN, MMP1, PRKCA, SOX9, STAT1, TAGLN, TGFA, TGFB2, TIMP1, TIMP3
